Source: Rummagene, which extracts columns of genes from supplementary tables. Genes are given as human symbols even where the study used another organism, and not in the table's order.

Genes (429): AASDHPPT ACAP2 ACIN1 ACTB ACTC1 ACTN4 ACTR1A ACTR2 AGPAT1 AKAP13 AKAP8 ALB ANKFY1 APPL2 ARB2A ARHGEF2 ARL6IP4 ASNS ATRX BAG2 C19orf33 CAD CALM1 CALU CAMSAP3 CAPZA1 CAPZA2 CAPZB CASP8AP2 CCAR1 CCAR2 CCDC88C CCT3 CCT4 CCT5 CCT6A CCT7 CCT8 CDC37 CES1 CFL1 CIRBP CKAP5 CLNS1A CNN2 COPRS CORO1B CORO1C CPSF6 CSTB CTNNB1 CTNND2 CUL4B DAXX DCAF8 DCD DCTN2 DDB1 DDX10 DDX20 DDX24 DDX3X DDX5 DHX15 DHX38 DHX40 DNAJA1 DNAJA2 DNMT1 DOCK7 DSP DSTN DUT DYNC1H1 EEF1A1 EEF1B2 EEF1D EEF1G EEF2 EFTUD2 EIF3A EIF3B EIF3C EIF3D EIF3E EIF3F EIF3G EIF3H EIF3I EIF3K EIF3L EIF3M EIF4A1 EIF4B EIF5A ELAVL1 ELOC ENO1 ERCC6 ERH EXOSC5 EZR FASTKD2 FBXO30 FBXO38 FILIP1 FLG FLII FLNA FRYL FUS GAPDH GAR1 GDI2 GEMIN4 GEMIN5 GEMIN6 GID8 GIPC1 GMPS GNL3 GSN GSPT2 GSTM3 GSTP1 GULP1 H1-5 H2BC12 H3-3A H4C9 HBA1 HDAC4 HERC2 HMGA1 HNRNPA0 HNRNPA1 HNRNPA2B1 HNRNPA3 HNRNPAB HNRNPD HNRNPH1 HNRNPK HNRNPL HNRNPM HNRNPR HNRNPU HP HRNR HSBP1 HSP90AA1 HSP90AB1 HSPA1B HSPA5 HSPA8 HSPH1 HUWE1 ILF3 IPO5 IQGAP1 IVNS1ABP JUP KDM2B KHDRBS1 KRT1 KRT10 KRT14 KRT18 KRT19 KRT2 KRT5 KRT6A KRT75 KRT8 KRT9 LGALS3 LIMA1 LMNA LMO7 LRCH1 LRPPRC LUC7L2 LUC7L3 MACF1 MAGED2 MAP3K7 MAP4 MAT2A MATR3 MEGF9 MKLN1 MOB1B MOB2 MUC16 MVP MYCBP MYH14 MYH9 MYL12B MYL6 MYL9 MYLK2 MYO1B MYO1C MYO1D MYO1E MYO6 NAP1L1 NAP1L4 NASP NOC2L NOP58 NPM1 NSRP1 NT5C2 NUDT21 OBI1 PBRM1 PCBP1 PCGF1 PFKFB2 PFKFB3 PFKP PHLDB2 PKM PPA1 PPIA PPIB PPIL4 PPM1A PPM1B PPM1G PPP1CA PPP1R21 PPP2CB PPP2R1A PPP6C PPP6R1 PRAG1 PRDX1 PRDX6 PRKAR1A PRMT1 PRMT5 PRP4K PRPF31 PRPF8 PRPS1 PRPS2 PRPSAP1 PRPSAP2 PSMC1 PSMC3 PSMC4 PSMC5 PSMC6 PSMD1 PSMD11 PSMD12 PSMD13 PSMD2 PSMD3 PSMD6 PSMD7 PSME1 PTPRC PTRH1 PUF60 PYM1 RAD51AP2 RAN RANBP10 RANBP9 RB1CC1 RBBP4 RBBP6 RBM10 RBM39 RBMX RCC2 RCN2 REST RGPD3 RIF1 RING1 RIOK1 RNPS1 ROCK1 RPL15 RPL18A RPL19 RPL23 RPL23A RPL24 RPL35 RPL38 RPLP1 RPLP2 RPS10 RPS11 RPS12 RPS13 RPS14 RPS15 RPS15A RPS16 RPS17 RPS18 RPS19 RPS2 RPS20 RPS21 RPS23 RPS24 RPS25 RPS26 RPS27 RPS28 RPS29 RPS3 RPS3A RPS4X RPS5 RPS6 RPS7 RPS8 RPS9 RPSA RTCB RUVBL1 RUVBL2 S100A11 S100A16 S100A6 SAP18 SERBP1 SERPINB1 SET SF3A3 SF3B1 SF3B2 SF3B3 SKP1 SLAIN2 SLIRP SMARCC1 SMN1 SNRNP70 SNRPA SNRPA1 SNRPB SNRPB2 SNRPD1 SNRPD2 SNRPD3 SNRPE SPIN1 SPINDOC SPTAN1 SPTBN1 SREK1IP1 SRPK1 SRRM2 SRRT SRSF1 SRSF10 SRSF11 SRSF2 SRSF3 SRSF4 SRSF7 SSH2 STAG1 STK38 STK38L STMN1 STPG2 STRAP SUB1 SYNCRIP TAB1 TACC3 TAGLN2 TARDBP TBC1D31 TBR1 TCEAL1 TCEAL4 TCP1 TEPSIN TFPI2 THRAP3 TMOD3 TMPO TPM3 TPM4 TPP2 TRIM21 TRIM27 TRIM28 TRIP12 TRMT1 TSPYL1 TTN TUBA1B TUBB TUBB2A TUBB3 TUBB4B TUBB6 TXN U2AF1 U2AF2 UBB UBE2L3 UBE3B UHRF2 USP11 USP15 USP7 VCP VIL1 WARS1 WASHC3 WDR26 WDR77 YBX1 YWHAE YWHAZ ZRANB2
Column: 41598_2018_34197_MOESM2_ESM.xlsx-USP7_raw_data-Gene_Name
Caption: shown in Table 1 and the complete interaction data is provided in Supplemental Table **S1**  Supplementary Table S1

Genes (493): ACACB ACAP2 ACTB ACTC1 ACTL8 AGPAT1 AIFM1 AKAP13 ALB ALYREF AMD1 AMY1A ANKFY1 ANP32B ARB2A ARFGEF2 ARHGAP9 ARL6IP4 ATG2B ATOX1 ATP5F1A ATP5F1B ATRX ATXN10 AZGP1 BCKDHB BCLAF1 BOLA2B BRCA2 BRPF1 BRWD1 BUB3 C11orf58 C1QBP C1orf35 CALM1 CALML5 CALR CAMSAP1 CAMSAP3 CANX CARD10 CASP14 CBX3 CCAR1 CCAR2 CCDC141 CDH23 CDSN CENPB CEP170 CFAP46 CFL1 CHERP CHTOP CKAP5 CKB CKM CLCF1 CLNS1A CNN3 COL1A1 COL1A2 COPRS CORO1C COXFA4 CST3 CSTA CSTB CYB5R3 CYRIB DAXX DCD DDB1 DDX17 DDX21 DDX24 DDX3X DDX41 DDX46 DDX5 DDX50 DECR2 DHX34 DHX40 DHX9 DIS3L2 DKC1 DLST DMBT1 DMTF1 DNAH12 DNAJA1 DNMT1 DSC1 DSG1 DSP DYNC1I2 DYNLRB2 E2F7 EEF1A1 EEF1B2 EEF1D EEF1G EEF2 EIF3B EIF3C EIF3H EIF3L EIF4A1 EIF4B ELAVL1 ENO1 EPB41L5 EPHA3 EPRS1 ERCC6 ERH ETFA EVC EVPL FAM110A FARSA FASTKD2 FAU FBL FBXO38 FKBP4 FLG FLG2 FLNA FMR1 FOXD1 FUS FXR1 FXR2 GAPDH GAR1 GMPPA GMPS GP2 GRN GRWD1 GULP1 H1-4 H1-5 H2AC20 H2AC8 H2AX H2AZ1 H2BC12 H3C1 H3C14 H4C9 HMGA1 HMGB1 HNRNPA0 HNRNPA1 HNRNPA2B1 HNRNPA3 HNRNPD HNRNPH1 HNRNPK HNRNPL HNRNPM HNRNPR HNRNPU HPS3 HRNR HSP90AA1 HSP90AB1 HSP90B1 HSPA1B HSPA5 HSPA8 HSPA9 HSPB1 HSPD1 HSPE1 HSPH1 HUWE1 IFT80 IGLL5 ILF2 ILF3 IVNS1ABP JCAD JUP KPRP KRT1 KRT10 KRT13 KRT14 KRT16 KRT17 KRT18 KRT19 KRT2 KRT23 KRT4 KRT5 KRT6A KRT6B KRT7 KRT77 KRT78 KRT8 KRT80 KRT9 LAD1 LCN1 LDHA LDHB LEMD3 LGALS3 LIMA1 LMNA LMNB1 LMO7 LPL LRBA LRP6 LRRC66 LSM4 LTF LUC7L2 LUC7L3 MACROH2A1 MAGEB6 MAGED2 MAP1B MAP2K3 MAP3K7 MAP4 MAP4K1 MARCKS MAT2A MATR3 MBTD1 MCM3 MCM3AP MDH2 MEF2C MELTF MFGE8 MIF MKI67 MNMIP1 MOB1B MOB2 MTOR MUC16 MUCL1 MYCBP MYH10 MYH14 MYH9 MYL12B MYL6 MYL6B MYL9 MYLK2 MYO1C MYO1D MYO6 NACA NAIP NAP1L1 NAP1L4 NAT10 NCAPD2 NCOA5 NKAP NME1 NOP56 NOP58 NOPCHAP1 NOSIP NPM1 NPM3 NR1H2 NSRP1 NTPCR NUCB1 NUCLEOLIN NUDT21 NUFIP2 P4HB PARP1 PCBP1 PCBP3 PCNA PDIA6 PDLIM5 PFKFB2 PFKFB3 PFKL PFKP PFN1 PHGDH PIGR PIP PIP4K2B PIP4K2C PLPP3 POLDIP3 PPIA PPIL4 PPM1A PPM1B PPM1G PPP2R2A PPRC1 PRB3 PRDX1 PRDX2 PRDX3 PRDX4 PRDX6 PRH2 PRKCSH PRKDC PRMT5 PRPF19 PRPF31 PRPSAP1 PRSS3 PTBP1 RAN RANBP9 RBM10 RBMX RIF1 RIOK1 RIPK4 RNF10 ROCK1 ROCK2 RPL10 RPL11 RPL13 RPL17 RPL18A RPL19 RPL21 RPL22 RPL23 RPL23A RPL24 RPL26 RPL27 RPL27A RPL31 RPL35 RPL37A RPL38 RPLP2 RPS10 RPS11 RPS13 RPS14 RPS15A RPS16 RPS18 RPS19 RPS2 RPS20 RPS21 RPS23 RPS25 RPS26 RPS27 RPS28 RPS29 RPS3 RPS3A RPS4X RPS4Y1 RPS6 RPS6KA4 RPS8 RPS9 RPSA RRP1B RSF1 RTRAF RUVBL1 RUVBL2 S100A6 SAFB SAFB2 SAP18 SBSN SCGB2A2 SERBP1 SERPINB12 SET SF3B4 SFPQ SHMT1 SKP1 SLAIN2 SLC25A5 SLC4A1 SMARCD1 SNRPA SNRPB SNRPB2 SNRPD1 SNRPD2 SNRPD3 SNRPE SNRPF SNU13 SOCS4 SPATA7 SPIN1 SPINDOC SPTAN1 SPTBN1 SREBF1 SRRM2 SRSF2 SRSF3 SRSF4 SSBP1 SSH2 SSH3 STK38 STK38L SUB1 SYNCRIP TAB1 TACC3 TAF1C TARDBP TBC1D10C TCEAL4 TCOF1 TCP1 TGM3 THRAP3 TJP2 TKT TMA7 TMEM215 TMEM80 TMOD3 TMPO TNFRSF10A TNFRSF8 TPI1 TPM3 TPM4 TPR TRIB2 TRIM21 TRIM28 TRIP12 TSPYL1 TUBA1B TUBA1C TUBB TUBB2A TUBB3 TUBB4B TUBB6 TUFM TUT4 TXN UBB UCHL1 UHRF2 USP11 USP15 USP7 VIL1 VIM WARS1 WDR77 WDR82 WRN XDH XPNPEP2 YAF2 YWHAE YWHAQ YWHAZ ZEB2 ZG16B ZNF114 ZNF207 ZRANB2
Column: 41598_2018_34197_MOESM2_ESM.xlsx-LacZ_raw_data-Gene_Name
Caption: shown in Table 1 and the complete interaction data is provided in Supplemental Table **S1**  Supplementary Table S1

Genes (13): DDX24 DHX40 DNMT1 FBXO38 GMPS MAGED2 NSRP1 PPIL4 PPM1G TCEAL4 TRIP12 USP11 USP7
Column: 41598_2018_Article_34197.nxml--Identified_proteins
Caption: experiments. The top USP7 interactions identified in two independent experiments are shown in Table **1**  Affinity Purification-Mass Spectrometry Results for FLAG-USP7Protein IDUSP7USP11DDX24PPIL4MAGED2GMPSPPM1GDHX40CCDC55TCEAL4FBXO38TRIP12DNMT1

Paper: PMC6203733
